Paper: PMC5430095
Gene lists read by software from the paper's tables and supplementary files (Rummagene). Names were converted to human gene symbols, whatever the organism studied; row order is not kept.

Column: CAM4-6-883-s002.xlsx-S1C_Median_Average_Coverage-Supplemental_Table_S1C_Median_Average_Coverage_Gene-wise
Caption: from BioChain Institute, Inc. (Newark, NJ). The details of the samples appear in Table **S1**  Table S1. (A) Samples list for validation. (B). Coverage statistics of validation samples. (C). Median average coverage genewise. Table S2. (A) List of variants from clinical samples (validation). (B) List of variants from clinical samples (CLIA production lab). Table S3. Clinical relevance of 152 genes. Table S4. SOC markers for lung, breast, colorectal, and melanoma. Table S5. IHC stains and scoring. Table S6. Antibodies used for IHC in the SA test. Table S7. Probability of detecting SNVs (A, B) and InDels (C) at various coverages and variant allele frequencies using an in silico downsampling experiment*. Table S8. (A) Constitution of pools 1, 2, and 3 and the variants present in them. Table S9. (A) Sensitivity of SNV and InDel detection in three sample pools with mutations at 5%, 5–10%, and 10% (summarized with specificity). (B). Performance of SNV detection by the SA test using QMRS FFPE control sample (HD200) with known variants. Table S10. (A) Second method validation for accuracy of SNV calls.(B) Comparison of SNV calling between the SA test and TSACP. Table S11. SNV/InDels specificity calculations on (A) HapMap cell line NA12878 and (B) QMRS FFPE. Table S12. Copy number (amplifications and deletions) detected in control cell lines. Table S13. Second method validation for accuracy of CNV calls. Table S14. Limit of detection of translocations at varying tumor percentages. Table S15. Second method validation for accuracy of translocations. Table S16. SA test versus 48‐gene test. Table S17. List of off‐label and clinical trial recommendations. Table S18. Frequently mutated genes in SOC tissues  Click here for additional data file
Genes (151): MLH1, BRCA1, SLC29A1, MYD88, IDH1, BRAF, XRCC1, TOP2A, EPHA3, EZH2, NTRK1, MTHFR, NFE2L2, TOP2B, CHEK2, XPA, ERCC2, AR, PTPN11, EGFR, PTEN, TET2, PIK3R1, AKT2, VHL, TPMT, NOTCH1, SMAD4, NRAS, SPARC, GATA1, ERBB2, PBRM1, ROS1, CCND3, FLT3, TYMP, CSF1R, ERCC5, AXL, ABCC1, PIK3CA, CYP2C8, MAP2K1, RAD50, HRAS, MDM4, NF1, IGF1R, FANCA, STK11, IDH2, DAXX, CTNNB1, KRAS, FLT1, TNFAIP3, CDK8, MED12, STK11IP, ERBB3, CCND1, DDR2, MAP2K4, CDKN1B, SULT1A1, ERBB4, TGFBR2, FANCC, JAK1, CYP2D6, FGFR4, PDGFRB, ABCB1, CDK4, FLT4, PLK1, TOP1, CYP2B6, MYC, APC, KDR, CDKN1A, RET, MTOR, PDGFRA, BCL2, RAF1, NOTCH2, FGFR1, SLCO1B1, PIK3R2, BCL2L2, ATM, XPC, MYCN, CYP2C19, PARP1, GSK3B, EP300, CDKN2A, JAK2, ATRX, CCNE1, FANCD2, GNAS, TSC1, SMO, RAD51, AKT1, BRCA2, DHFR, MET, AKT3, FBXW7, CBL, SRC, RPTOR, KIT, CHEK1, STAT3, FGFR3, ALK, ATR, RRM1, MRE11, DPYD, PRKCD, JUN, GSTP1, SYK, UGT1A1, RAD51C, HGF, MDM2, RB1, AURKB, AURKA, GNAQ, GNA11, TP53, MITF, TSC2, ESR1, MAP2K2, KEAP1, IKBKE, MAP3K1, JAK3, FGFR2, ERCC1

Column: CAM4-6-883-s002.xlsx-S2A_Clinical_Validation_Samples-Unnamed_2
Genes (18): BRAF, PIK3CA, MDM2, TP53, AKT2, KRAS, AURKA, NOTCH2, MAP2K4, ERCC1, TSC2, ERBB2, CCNE1, CDK4, MET, MYC, EGFR, FGFR1

Column: CAM4-6-883-s002.xlsx-S2B_CLIA_Samples-Unnamed_3
Genes (66): IKBKE, BRCA2, EGFR, HGF, ERBB2, MET, PTEN, TSC1, MAP2K1, NRAS, KRAS, AURKA, IDH1, RB1, TSC2, MYC, CDK4, TOP2A, DDR2, PIK3CA, APC, MDM2, NF1, ERCC1, ESR1, STK11, EZH2, TLE3, BRAF, AKT1, MRE11, PARP1, PDGFRB, ERBB3, KDR, AKT2, FGFR1, SRC, MTOR, SMO, TUBB3, MGMT, SMAD4, CDKN2A, RRM1, CD274, RAD51, FBXW7, ALK, CCND1, RET, JAK3, CHEK2, AR, PIK3R1, BRCA1, AKT3, TP53, FGFR2, ATM, KIT, CCNE1, RAD50, RAF1, TOP1, GNA11

Column: CAM4-6-883-s002.xlsx-S3_Categorization_SA_NGS_genes-Supplemental_Table_S3_Clinical_Relevance_of_152_Genes
Genes (152): PDGFRB, CBL, CDK4, PDGFRA, IGF1R, PTPN11, FANCA, TSC2, ATRX, CSF1R, MTOR, SRC, AKT3, FLT3, IKBKE, RPTOR, FANCC, XRCC1, NOTCH2, FLT1, ERBB4, TP53, BRAF, KEAP1, DDR2, ABCC1, IDH1, MAP3K1, CDKN1B, MYC, UGT1A1, APC, MDM2, PIK3R2, FGFR4, XPA, AR, CHEK2, NF1, ERBB3, GSTP1, NRAS, CDKN2A, CYP2C8, MTHFR, CDKN1A, STK11, ERBB2, PLK1, HGF, JAK2, MET, MAP2K1, JAK3, FGFR2, STAT3, RAD50, JAK1, ATM, GNAS, IDH2, EZH2, SMO, MED12, EP300, XPC, MAP2K2, EGFR, ERCC5, TOP1, TOP2A, SULT1A1, KRAS, CTNNB1, PBRM1, JUN, AKT1, RAD51C, RB1, SMAD4, HRAS, ERCC2, AKT2, NOTCH1, CDK8, TPMT, FGFR1, MITF, MLH1, FLT4, TGFBR2, CYP2D6, GNA11, EMSY, MRE11, MAP2K4, TNFAIP3, CYP2C19, CCND1, MYD88, TYMP, DPYD, FANCD2, ROS1, CCND3, SLC29A1, TSC1, ALK, GSK3B, MYCN, GATA1, DAXX, AURKA, EPHA3, RAD51, SPARC, KDR, BRCA1, TET2, ABCB1, AURKB, TOP2B, AXL, NFE2L2, NTRK1, RRM1, MDM4, FBXW7, BCL2L2, CYP2B6, VHL, PTEN, CHEK1, PIK3CA, GNAQ, ERCC1, PRKCD, ESR1, STK11IP, SYK, RAF1, RET, BCL2, DHFR, PARP1, KIT, SLCO1B1, FGFR3, PIK3R1, CCNE1, ATR, BRCA2

Column: CAM4-6-883-s002.xlsx-S4_SOC__markers-Unnamed_1
Genes (15): SMAD4, ESR1, TOP2A, BRCA2, BRCA1, TYMS, ERBB2, EGFR, PTEN, CDKN2A, TUBB3, DPYD, ABCB1, PGR, PIK3CA

Column: CAM4-6-883-s002.xlsx-S4_SOC__markers-Unnamed_5
Genes (13): DPYD, MET, UGT1A1, PIK3CA, KRAS, BRAF, ERCC1, EGFR, TOP1, APC, NRAS, PTEN, SMAD4

Column: CAM4-6-883-s002.xlsx-S4_SOC__markers-Unnamed_9
Genes (16): TUBB3, KRAS, ERBB2, PIK3CA, EGFR, CD274, ALK, RRM1, ROS1, RET, ERCC1, MET, TYMS, TLE3, BRAF, ABCB1

Column: CAM4-6-883-s002.xlsx-S4_SOC__markers-Unnamed_13
Genes (6): PTEN, CD274, KIT, MGMT, NRAS, BRAF

Column: CAM4-6-883-s002.xlsx-S9B_QMRS_FFPE_SNV-Unnamed_3
Genes (17): IDH1, FLT3, FGFR1, BRAF, MET, NRAS, APC, FBXW7, NOTCH1, EGFR, KRAS, PDGFRA, NF1, ALK, KIT, MLH1, BRCA2

Column: CAM4-6-883-s002.xlsx-S10A_SNV_second_method-Unnamed_1
Genes (6): KRAS, EGFR, PIK3CA, TP53, MET, BRAF

Column: CAM4-6-883-s002.xlsx-S12_CNV_detection_cell_lines-Unnamed_1
Genes (8): AKT1, PBRM1, MDM2, CCND1, ERBB2, SRC, CDKN2A, MYC

Column: CAM4-6-883-s002.xlsx-S12_CNV_detection_cell_lines-Unnamed_2
Genes (5): PBRM1, CCND1, AKT1, SRC, MDM2

Column: CAM4-6-883-s002.xlsx-S13_CNV_Second_Method-Unnamed_2
Genes (15): CCNE1, ERBB2, MAP2K4, EGFR, FGFR1, MET, MYC, TSC2, AURKA, MDM2, AKT2, NOTCH2, TP53, CDK4, ERCC1

Column: CAM4-6-883-s002.xlsx-S16_SAvs48-gene_test-Supplemental_table_S16_SA_Test_vs_48-gene_test
Genes (15): APC, AR, ESR1, RET, ERBB2, TP53, TSC2, CDKN2A, STK11, PTEN, ALK, ATM, BRCA2, RB1, TSC1

Column: CAM4-6-883-s002.xlsx-S16_SAvs48-gene_test-Unnamed_3
Genes (51): RAD50, IKBKE, DDR2, AR, HGF, SRC, EZH2, MYC, KRAS, RAD51, SMO, MDM2, SMAD4, AKT1, IDH1, KDR, ESR1, APC, RET, CDKN2A, EGFR, KIT, MET, PDGFRB, TSC1, AKT2, ERBB2, BRCA2, PTEN, CCNE1, ATM, TP53, PIK3CA, FGFR1, TOP2A, PARP1, FGFR2, RB1, CDK4, ALK, CCND1, GNA11, TSC2, AKT3, AURKA, STK11, BRAF, NRAS, JAK3, PIK3R1, FBXW7

Column: CAM4-6-883-s002.xlsx-S18_Frequently_mutated_genes-Supplemental_Table_S18_Frequently_mutated_genes_in_SOC_tissues
Genes (56): BRAF, TOP2A, IDH1, NRAS, JAK3, GNA11, PIK3R1, AURKA, ERBB3, EZH2, RB1, MRE11, CCNE1, CHEK2, AR, CDKN2A, SMO, EGFR, DDR2, KDR, RAD51, CCND1, PIK3CA, KIT, PARP1, TSC1, AKT3, MYC, BRCA1, IKBKE, ALK, PDGFRB, TP53, RET, AKT1, MDM2, ERBB2, SRC, MET, SMAD4, STK11, ESR1, ATM, RAF1, FBXW7, HGF, PTEN, KRAS, BRCA2, CDK4, AKT2, MTOR, NF1, APC, MAP2K1, FGFR1
